Paper: PMC12320126
Gene lists read by software from the paper's tables and supplementary files (Rummagene). Names were converted to human gene symbols, whatever the organism studied; row order is not kept.

Column: CAM4-14-e71098-s002.xlsx-Sheet1-Unnamed_3
Genes (34): TP53BP1, MLH1, IDH1, CDKN2C, ASXL1, PIK3CA, FGFR1, ARHGAP35, DNMT3A, KDM6A, NF1, NF2, CDK8, CDKN2A, AXIN1, KEAP1, PMS2, ERBB4, CUL4B, DIS3, RB1, PDGFRB, TP53, NOTCH3, IGF1R, MUTYH, ATR, KIT, APC, STAT3, FGF14, ATRX, SMARCB1, DAXX

Column: CAM4-14-e71098-s002.xlsx-Sheet1-Unnamed_6
Genes (27): ATRX, IDH2, TET1, GOLGA5, PDGFRB, TERT, EZH2, CDKN2A, CHEK2, PIK3CA, INSR, H3-3A, SDHA, MAP3K13, MSH2, PALB2, FUBP1, NF1, GNAS, FAT3, ARID1A, PTEN, GABRA6, RB1, SETDB1, KMT2C, NF2

Column: CAM4-14-e71098-s002.xlsx-Sheet1-Unnamed_9
Genes (19): PTEN, PDGFRB, SOX17, KDM5A, NF2, FLT3, KEL, PGR, KRAS, RB1, LATS2, MSI2, BRCA1, FANCG, TET2, SETD2, RNF43, TERT, IGF2R

Column: CAM4-14-e71098-s002.xlsx-Sheet1-Unnamed_12
Genes (8): MUTYH, PREX2, PIK3CA, APC, IDH1, STAG2, TERT, FLNA

Column: CAM4-14-e71098-s002.xlsx-Sheet1-Unnamed_27
Genes (20): FGFR4, BCL2L2, KIT, EPHA3, JUN, HGF, BRD4, CCND3, MET, MCL1, CCNE1, FGFR1, RICTOR, AURKB, MDM2, GID4, ZNF703, CDK4, PDGFRA, CCND2

Column: CAM4-14-e71098-s002.xlsx-Sheet1-Unnamed_28
Genes (17): ERBB3, CCND3, CDK4, PRKCI, FGF23, MDM2, MYC, KDR, RICTOR, CCNE1, AURKA, CUL4A, RAD21, VEGFA, GID4, MCL1, PDGFRA

Column: CAM4-14-e71098-s002.xlsx-Sheet1-Unnamed_29
Genes (17): CD274, MYC, CCND2, NTRK1, CCND1, CCND3, CDK6, KIT, GLI1, FGF6, PRKCI, CDK4, RAD21, NSD3, KDR, ESR1, JUN

Column: CAM4-14-e71098-s002.xlsx-Sheet1-Unnamed_30
Genes (10): SDHB, PDCD1LG2, FRS2, MDM2, FGF23, RICTOR, IGF1R, AXL, CCND3, CDK4

Column: CAM4-14-e71098-s002.xlsx-Sheet1-Unnamed_31
Genes (11): FGF6, ZNF217, GNAS, KDR, JUN, FGF19, ESR1, RAC1, KDM5A, IGF1, LYN

Column: CAM4-14-e71098-s002.xlsx-Sheet1-Unnamed_32
Genes (7): RAD21, CARD11, FGF3, VEGFA, MCL1, RAF1, JAK2

Column: CAM4-14-e71098-s002.xlsx-Sheet1-Unnamed_38
Genes (11): BRCA2, TP53, FAS, NF1, CDKN2C, SMARCB1, MAP2K4, ATRX, CDKN2A, PTEN, RB1

Column: CAM4-14-e71098-s002.xlsx-Sheet1-Unnamed_39
Genes (8): TP53, FAS, RB1, CIC, CDKN2B, CDKN2A, PTEN, RAD51C

Column: CAM4-14-e71098-s002.xlsx-Sheet1-Unnamed_41
Genes (7): TEK, MTAP, CREBBP, EED, TP53, RB1, BCOR

Column: CAM4-14-e71098-s004.xlsx-Sheet1-Unnamed_4
Genes (9): NF1, PMS2, RAD51C, SDHA, BRCA2, BRCA1, TP53, MLH1, RB1
